Gene lists read by software from the paper's tables and supplementary files (Rummagene). Names were converted to human gene symbols, whatever the organism studied; row order is not kept.

Genes (11): MAP1LC3B, TP53INP1, SIRT1, NOX4, RELN, ATG2B, PIM1, DAB2IP, NDRG2, AR, CCNB1
Column: ijbsv17p3356.nxml--oncomiRNA_tsmiRNA
Caption: Regulation of autophagy by miRNA in urologic cancers (Table **1**)  The Role of Autophagy Modulated by MiRNAs in Cancer Initiation and Cancer DevelopmenttsmiRNADAB2IPpAMPKARPIM1ATG2BAKT/mTORTP53INP1SIRT1NDRG2Sp1/PKM2RELNNOX4K-RASLC3BCCNB1ZEB1/JUNoncomiRNABmi-1Akt/mTOR

Paper: PMC8416737
